Paper: PMC8511191
Gene lists read by software from the paper's tables and supplementary files (Rummagene). Names were converted to human gene symbols, whatever the organism studied; row order is not kept.

Column: 41419_2021_Article_4229.nxml--Gene_symbol
Caption: Real-time qPCR on mRNAs was performed as previously described [5**2**]  Primer sequences used for RT-qPCRSTAT1STAT3PA28αPA28βPARP1GAPDHPGK1B2MHPV16 E6HPV18 E6
Genes (6): B2M, GAPDH, PARP1, PGK1, STAT1, STAT3
